Paper: PMC8491411
Source: Rummagene, which extracts columns of genes from supplementary tables. Genes are given as human symbols even where the study used another organism, and not in the table's order.

Column: 13041_2021_Article_858.nxml--Gene
Caption: pilot study were identified as candidates and used for further genotyping experiments for all 8**3**  SNVs associated with cognitive ability and synaptic plasticity of glutamatergic neuronsGRIN1GRIN2BGRIN2CGRIN3AGRIN3BGRIA1CaMK2A
Genes (6): GRIA1 GRIN1 GRIN2B GRIN2C GRIN3A GRIN3B
